Paper: PMC6855023
Source: Rummagene, which extracts columns of genes from supplementary tables. Genes are given as human symbols even where the study used another organism, and not in the table's order.

Column: SCI2019-9037197.nxml--Gene_name
Caption: proteins included thymosin beta 4 X-linked (TMSB4X), thymosin beta-10, and forkhead-associated domain-containing protein 1 (**Table 1**)  Top 10 increased expressed protein in ovarian cancer cells treated with ADSC-conditioned mediumTMSB4XTMSB10FHAD1SCAPERMICALL2MARF1ZNF222NDEL1
Genes (8): FHAD1, MARF1, MICALL2, NDEL1, SCAPER, TMSB10, TMSB4X, ZNF222
